Paper: PMC11263796
Gene lists read by software from the paper's tables and supplementary files (Rummagene). Names were converted to human gene symbols, whatever the organism studied; row order is not kept.

Column: DataSheet_1.pdf-0-Gene
Genes (11): ARID1A, ATM, EGFR, KEAP1, KRAS, MTAP, NF1, NKX2-1, RB1, STK11, TP53

Column: DataSheet_1.pdf-1-MDM2
Genes (49): ALK, APC, ARFRP1, ASXL1, BCL2L2, BRAF, BRCA1, BRCA2, CBL, CCND1, CDK4, CHEK2, CTNNB1, DNMT3A, EMSY, ERBB2, FGF10, FGF19, FGF3, FGF4, FGFR1, GNAS, KIT, MCL1, MET, MRE11, MUTYH, MYC, NFE2L2, NFKBIA, NRAS, NSD3, NTRK1, PDGFRA, PIK3CA, PRKCI, PRKN, PTEN, RAD21, RBM10, RET, RICTOR, SMAD4, SMARCA4, SOX2, TERT, TET2, U2AF1, ZNF217

Column: DataSheet_1.pdf-2-Gene
Genes (29): ALK, ARID1A, ATM, CDK4, CHEK2, DNMT3A, EGFR, ERBB2, FGF3, GNAS, KEAP1, KRAS, MDM2, MET, MTAP, MYC, NF1, NFKBIA, NKX2-1, PIK3CA, PTEN, RAD21, RB1, RBM10, RET, SMARCA4, STK11, TET2, TP53

Column: DataSheet_1.pdf-4-ARID1A
Genes (49): ALK, APC, ARFRP1, ASXL1, BCL2L2, BRAF, BRCA1, BRCA2, CCND1, CDK4, CHEK2, CTNNB1, DNMT3A, EMSY, ERBB2, FGF10, FGF19, FGF3, FGFR1, GNAS, JAK2, KEAP1, MCL1, MDM2, MET, MRE11, MUTYH, MYC, NFE2L2, NFKBIA, NKX2-1, NRAS, NSD3, PDGFRA, PIK3CA, PRKCI, PRKN, PTEN, RAD21, RBM10, RET, RICTOR, SMAD4, SMARCA4, SOX2, TERT, TET2, U2AF1, ZNF217
